Paper: PMC11955151
Source: Rummagene, which extracts columns of genes from supplementary tables. Genes are given as human symbols even where the study used another organism, and not in the table's order.

Column: v1.xml-Table_1-Gene
Genes (16): BMP1 COL1A1 CREB3L1 CRTAP FKBP10 IFITM5 P3H1 PLOD2 PLS3 PPIB SERPINF1 SERPINH1 SP7 SPARC TMEM38B WNT1
